Gene lists read by software from the paper's tables and supplementary files (Rummagene). Names were converted to human gene symbols, whatever the organism studied; row order is not kept.

Genes (14): ADH1B, ALDH2, ALDH3B2, ALDH9A1, ALDOA, DLAT, GAPDH, GPI, LDHA, PFKP, PGAM1, PGK1, PKM, TPI1
Column: jtd-17-08-6214-supplementary.pdf-2-Gene_symbol

Genes (22): APC, CTNNB1, EGFR, EPRS1, KEAP1, KRAS, LYST, MET, MGA, NCOR2, NF1, PARP4, PIK3CA, PTEN, RASA1, RB1, RBM10, SMAD4, STK11, TP53, TTF1, ZMYM2
Column: jtd-17-08-6214-supplementary.pdf-4-Gene_symbol

Paper: PMC12433139
